Source: Rummagene, which extracts columns of genes from supplementary tables. Genes are given as human symbols even where the study used another organism, and not in the table's order.

Genes (7): ALPL BGLAP GAPDH RUNX2 SP7 SPP1 VEGFA
Column: bioengineering-12-00354.nxml-Table_1-Gene

Paper: PMC12024917
